Source: Rummagene, which extracts columns of genes from supplementary tables. Genes are given as human symbols even where the study used another organism, and not in the table's order.

Genes (6): FOXA2, FOXG1, NKX2-2, NKX6-2, OLIG2, SHH
Column: 41592_2023_1986_MOESM11_ESM.xlsx-ext3ef-Target
Caption: **Source data**  Data points for Extended Data Fig. 3b,d–g

Paper: PMC10555836
